Paper: PMC13662942
Gene lists read by software from the paper's tables and supplementary files (Rummagene). Names were converted to human gene symbols, whatever the organism studied; row order is not kept.

Column: v1.xml-Table_1-Gene
Genes (7): ITGAV, GAPDH, ACACA, FSHR, ZC3H12A, ACACB, FASN
